Paper: PMC3764211
Gene lists read by software from the paper's tables and supplementary files (Rummagene). Names were converted to human gene symbols, whatever the organism studied; row order is not kept.

Column: ppat.1003584.s006.xls-Sheet1-Unnamed_2; ppat.1003584.s007.xls-052113_Table_S2_RNA_prot_target-GeneSymbol
Caption: the proteomic screening, we also analyzed the mRNA expression profiles using microarrays (Figure 4C, **Table S1**)  Average fold changes (log2) from two biological replicates for pSILAC or microarrays. The fold change values reflect the difference from the KSHV miRNA samples versus miRNA negative control samples. Gene products are identified with Uniprot, Agilent microarray probe number, and official gene symbol. RNA fold change was determined by microarray and protein fold change was determined by pSILAC (nanoRPLC–MS/MS).(XLS)  Click here for additional data file
Genes (1196): ABCE1, ABCF1, ACACA, ACAT1, ACO1, ACOT7, ACSL3, ACSL4, ACTBL2, ACTC1, ACTL6A, ACTN4, ACTR1A, ACTR2, ACTR3, ADAR, ADRM1, ADSS2, AGPS, AHCY, AHNAK, AHNAK2, AHSA1, AIFM1, AIMP1, AIMP2, AK2, AK3, AKAP12, AKAP8, AKAP8L, AKAP9, AKR1A1, AKR1B1, AKT1, ALCAM, ALDH18A1, ALDH1A1, ALDH2, ALDH9A1, ALDOA, ALDOC, ALYREF, ANKFY1, ANP32A, ANPEP, ANXA1, ANXA2, ANXA5, AP2A2, AP2B1, AP2S1, AP3B1, AP3D1, APEX1, APMAP, APRT, AQR, ARF1, ARFIP1, ARHGAP1, ARHGAP17, ARHGAP18, ARHGAP29, ARHGDIB, ARL6IP1, ARL6IP5, ARPC1A, ARPC1B, ARPC2, ARPC3, ARPC4, ARPC5, ARPC5L, ARPP19, ASCC3, ASNS, ASPH, ATG16L1, ATG3, ATIC, ATL3, ATOX1, ATP1A1, ATP1B3, ATP5F1A, ATP5F1B, ATP5F1D, ATP5PB, ATP6V1A, ATP6V1B2, ATP6V1G1, ATXN2L, BACC1, BAG3, BANF1, BASP1, BCAT1, BCCIP, BCLAF1, BIN1, BLMH, BLVRA, BLVRB, BMS1, BMX, BRIX1, BSG, BTF3, BTF3L4, BUB3, BUD31, BYSL, BZW2, C11orf58, C1QBP, C7orf25, CAB39, CACYBP, CAD, CALD1, CALR, CAND1, CAP1, CAPN2, CAPNS1, CAPRIN1, CAPZA1, CARHSP1, CASP3, CAV1, CAV2, CAVIN1, CAVIN2, CAVIN3, CBFB, CBR1, CBX3, CCAR1, CCAR2, CCDC124, CCDC137, CCT2, CCT3, CCT5, CCT6A, CCT7, CCT8, CD2AP, CD63, CD99, CDC37, CDC42BPB, CDC5L, CDV3, CEBPZ, CEP170, CFL1, CFL2, CHD4, CHERP, CHORDC1, CIRBP, CKAP4, CKAP5, CLASP1, CLIC1, CLIC4, CLINT1, CLPP, CLPX, CLTA, CLTC, CNDP2, CNN3, CNOT1, CNOT7, CNPY2, CNRIP1, COA7, COG2, COLGALT1, COPA, COPB1, COPB2, COPG1, COPS2, COPS3, COPS4, COPS6, COPZ1, CORO1B, COTL1, COX17, COX4I1, CPPED1, CPSF1, CPSF6, CRIP2, CRTAP, CS, CSE1L, CSNK2A2, CSRP1, CSTB, CSTF3, CTNNA1, CTNNB1, CTNNBL1, CTNND1, CTSB, CTSD, CTTN, CWC27, CYB5A, CYB5B, CYB5R3, CYCS, CYRIB, DAB2, DAP3, DAZAP1, DBNL, DCPS, DCTPP1, DDAH1, DDAH2, DDB1, DDX1, DDX17, DDX18, DDX19B, DDX21, DDX23, DDX24, DDX5, DDX50, DDX6, DENR, DHX15, DHX29, DHX9, DIAPH1, DLD, DNAAF5, DNAJA1, DNAJA2, DNAJB1, DNAJB11, DNAJB4, DNAJC13, DNAJC3, DNAJC7, DNAJC8, DNAJC9, DNM2, DNMT1, DPP3, DPYSL2, DRG1, DSTN, DTYMK, DYNC1H1, DYNC1I2, DYNC1LI1, DYNC1LI2, DYNLL1, EBNA1BP2, EBP, ECE1, ECHS1, ECI1, ECPAS, EDF1, EEA1, EEF1A1, EEF1B2, EEF1E1, EEF2, EFEMP1, EFHD2, EFTUD2, EHD2, EHD4, EIF1, EIF1AX, EIF2B1, EIF2B2, EIF2S1, EIF2S2, EIF2S3, EIF3A, EIF3B, EIF3C, EIF3E, EIF3G, EIF3I, EIF3J, EIF3K, EIF3M, EIF4A1, EIF4A2, EIF4A3, EIF4E, EIF4G3, EIF4H, EIF5, EIF5A, EIF5B, EIF6, ELAC2, ELOB, ELOC, ENAH, ENO1, EPB41L2, EPB41L3, EPRS1, ERAP2, ERBIN, ERH, ERP29, ERP44, ESYT1, ETF1, ETFA, ETFB, EZR, FABP5, FAM114A2, FAM120A, FAM241A, FANCG, FARSB, FASN, FAU, FBL, FBLIM1, FDPS, FEN1, FH, FHOD1, FKBP2, FKBP3, FKBP4, FKBP5, FLNA, FLNC, FNTA, FRYL, FTH1, FTL, FTSJ3, FUBP3, FXR1, FXR2, G3BP1, G3BP2, GAPVD1, GART, GATD3, GBE1, GBF1, GCLM, GCN1, GDI1, GFM1, GFPT1, GIGYF2, GLO1, GLRX3, GLS, GLUD1, GLUD2, GNA11, GNB1, GOLGA3, GOLIM4, GOLPH3, GOLT1B, GOT1, GOT2, GPS1, GPX1, GRB2, GRHPR, GRPEL1, GSN, GSTO1, GSTP1, GTF2E1, GTF2I, GTPBP4, H1-0, H1-1, H1-10, H1-2, H1-5, H2AC11, H2AC14, H2AC15, H2AC16, H2AC17, H2AX, H2AZ2, H2BC3, H3C1, H3C10, H3C11, H3C12, H3C2, H3C3, H3C4, H3C6, H3C7, H4C1, H4C11, H4C12, H4C13, H4C15, H4C2, H4C3, H4C4, H4C5, H4C6, H4C8, H4C9, HACD3, HACL2, HADHA, HARS1, HDGF, HDGFL3, HDLBP, HEATR1, HEBP1, HECTD1, HINT1, HIP1R, HM13, HMGA2, HMGB1, HMGB2, HMGCS1, HMGN2, HMGN3, HMOX1, HNRNPA0, HNRNPA1, HNRNPA1L2, HNRNPA2B1, HNRNPA3, HNRNPC, HNRNPD, HNRNPDL, HNRNPF, HNRNPH1, HNRNPH2, HNRNPH3, HNRNPL, HNRNPLL, HNRNPM, HNRNPU, HNRNPUL1, HNRNPUL2, HP1BP3, HSD17B10, HSD17B12, HSP90AB1, HSP90B1, HSPA1A, HSPA4, HSPA5, HSPA8, HSPA9, HSPB1, HSPD1, HSPG2, HSPH1, HTATIP2, HTATSF1, HUWE1, HYOU1, IARS1, IDE, IDH2, IDH3A, IDH3B, IFI16, IGF2BP1, IGF2BP2, IGF2BP3, ILF2, ILF3, ILK, INF2, INIP, IPO5, IPO7, IPO9, IQGAP1, ISG15, ITGA2, ITGA5, ITGB1, JAGN1, JPT1, KCTD12, KHDRBS1, KHSRP, KIF5B, KPNA2, KPNA3, KPNA4, KPNB1, KRT18, KRT7, KTN1, LAMP1, LAMTOR5, LAP3, LARP1, LARP4, LARS1, LASP1, LDHA, LDHB, LETM1, LGALS1, LIMA1, LIMS1, LMNA, LMNB1, LMNB2, LONP1, LRPAP1, LRPPRC, LRRC47, LRRC59, LRRFIP1, LTA4H, LUC7L2, LUC7L3, LUZP1, LYAR, MACF1, MACROH2A1, MAGED2, MAGOHB, MANF, MAP1A, MAP1B, MAP2K1, MAP4, MAP7D1, MAPK1, MAPRE1, MAPRE2, MARCKS, MARCKSL1, MAT2A, MAT2B, MBNL1, MCAM, MCM2, MCM4, MCM6, MCM7, MDH1, MDH2, MEPCE, MESD, METAP2, METTL1, MIA3, MIF, MKI67, MLKL, MMP1, MPRIP, MRPL12, MRPL4, MRPL53, MRPS25, MRPS34, MRTO4, MSH6, MSN, MTA2, MTHFD1, MTHFD1L, MTPN, MTREX, MVP, MXRA7, MYBBP1A, MYEF2, MYG1, MYH10, MYH9, MYL12B, MYL6, MYO6, MYOF, NAA15, NAA50, NACA, NAMPT, NANS, NAP1L1, NAPA, NARS1, NASP, NAT10, NCBP1, NCOA5, NDRG1, NES, NIFK, NME2, NMT1, NNMT, NOC4L, NOL4L, NOLC1, NOMO1, NONO, NOP56, NOP58, NOSIP, NPEPPS, NPLOC4, NPM1, NPM3, NQO1, NRM, NSFL1C, NSUN2, NUCB1, NUCB2, NUCKS1, NUCLEOLIN, NUDC, NUDCD1, NUDT21, NUP205, NUP50, NUP88, NUP93, OAT, OGDH, OXSR1, P3H1, P4HA1, P4HB, P4HTM, PACSIN2, PAFAH1B1, PAFAH1B2, PAK1IP1, PAK2, PALLD, PALMD, PAPSS1, PAPSS2, PARK7, PARP4, PARVA, PAWR, PCBP1, PCMT1, PCNA, PCNP, PCYT1A, PDAP1, PDCD11, PDHB, PDIA3, PDIA4, PDIA6, PDLIM1, PDLIM4, PDLIM5, PDS5A, PDXDC1, PEBP1, PES1, PEX19, PFAS, PFDN2, PFDN4, PFDN6, PFKL, PFKP, PFN1, PGAM1, PGD, PGK1, PGLS, PGM2, PGM2L1, PGRMC1, PHB2, PHGDH, PIR, PITPNB, PITRM1, PKM, PLAA, PLEC, PLIN3, PLOD2, PLOD3, PLPBP, PML, PNN, PNPO, POLR1E, POLR2H, POP1, PORCN, PPA1, PPIA, PPIB, PPID, PPIH, PPIL1, PPM1F, PPM1G, PPP1R12A, PPP1R18, PPP2CB, PPP3CA, PPP4R2, PPP5C, PPP6C, PPP6R1, PPP6R3, PRDX2, PRDX3, PRDX4, PRDX6, PREP, PRKACA, PRKAR2A, PRKDC, PRMT5, PRPF19, PRPF31, PRPF4, PRPF40A, PRPF6, PRPF8, PRPS1, PRRC1, PRRC2C, PRXL2A, PSIP1, PSMA1, PSMA2, PSMA3, PSMA4, PSMA6, PSMA7, PSMB1, PSMB2, PSMB3, PSMB4, PSMB5, PSMB6, PSMB7, PSMC1, PSMC2, PSMC3, PSMC4, PSMC5, PSMC6, PSMD1, PSMD10, PSMD12, PSMD13, PSMD14, PSMD2, PSMD3, PSMD5, PSMD6, PSMD7, PSMD9, PSME3, PTGR1, PTMA, PTMS, PTPN1, PTPN12, PTPN23, PUF60, PVR, PWP1, PXDN, PYCR2, PYGB, PYM1, QKI, RAB10, RAB11B, RAB14, RAB1A, RAB2A, RAB32, RAB35, RAB5B, RAB5C, RAB7A, RAC2, RACK1, RAD23B, RAD50, RAE1, RAI14, RALA, RANBP1, RANBP2, RANBP3, RANGAP1, RAP1B, RARS1, RASIP1, RBBP4, RBM12, RBM14, RBM15, RBM17, RBM28, RBM3, RBM39, RBM4, RBM8A, RBMX, RCC2, RCN1, RCN3, REEP5, REXO2, RGPD5, RHOA, RICTOR, RNF20, RNH1, RNMT, RO60, ROCK2, RPA1, RPL10A, RPL11, RPL13, RPL13A, RPL14, RPL17, RPL18, RPL18A, RPL19, RPL21, RPL22, RPL23, RPL23A, RPL24, RPL26, RPL26L1, RPL27, RPL27A, RPL28, RPL31, RPL32, RPL34, RPL36, RPL36A, RPL36AL, RPL38, RPL4, RPL5, RPL7A, RPL8, RPL9, RPLP0, RPLP1, RPN1, RPS10, RPS11, RPS13, RPS14, RPS15, RPS15A, RPS16, RPS17, RPS18, RPS19, RPS2, RPS21, RPS24, RPS25, RPS26, RPS27, RPS27L, RPS28, RPS3, RPS3A, RPS4X, RPS5, RPS6, RPS8, RPS9, RPSA, RRP1, RRP12, RRS1, RSL1D1, RTCB, RTN3, RTN4, RTRAF, RUVBL1, RUVBL2, S100A10, S100A11, S100A13, S100A16, S100A6, SAE1, SAFB2, SAP18, SAR1A, SARNP, SART1, SBDS, SCAF4, SDCBP, SEC23A, SEC23B, SEC23IP, SEC24C, SEC24D, SEC31A, SEC61B, SEC62, SEPTIN11, SEPTIN7, SEPTIN9, SERBP1, SERINC1, SERPINB8, SERPINB9, SERPINE1, SERPINH1, SF1, SF3A1, SF3A3, SF3B1, SF3B3, SF3B5, SF3B6, SGTA, SH3BGRL, SH3GLB1, SHISA4, SKP1, SLC16A1, SLC1A5, SLC25A3, SLC25A6, SLC30A7, SLC39A7, SLC3A2, SLIRP, SLK, SMARCA5, SMARCC1, SMARCC2, SMC3, SMC4, SMU1, SNCA, SND1, SNRNP200, SNRNP40, SNRNP70, SNRPA, SNRPB2, SNRPD1, SNRPD2, SNRPD3, SNRPE, SNRPF, SNRPG, SNW1, SNX1, SNX3, SOD1, SON, SPAG9, SPARC, SPART, SPCS2, SPECC1L, SPTAN1, SPTBN1, SQSTM1, SRI, SRP14, SRP19, SRP54, SRP72, SRP9, SRPRB, SRRM2, SRRT, SRSF1, SRSF10, SRSF11, SRSF2, SRSF3, SRSF4, SRSF5, SRSF6, SRSF7, SRSF9, SRXN1, SSB, SSBP1, SSRP1, ST13, STAM, STAM2, STAT3, STAU1, STMN1, STT3A, STT3B, SUB1, SUCLG1, SUMO1, SUMO2, SUPT16H, SUPT5H, SWAP70, SYNCRIP, SYNE1, SYNPO, TAF15, TAF9B, TAGLN, TAGLN2, TALDO1, TAX1BP3, TBCA, TBCB, TBL1XR1, TBL3, TCEA1, TCEAL3, TCERG1, TCP1, TECR, TFRC, TGM2, THBS1, THOP1, THRAP3, TIMM13, TIMM44, TIPRL, TJP1, TJP2, TLN1, TMED10, TMED2, TMEM109, TMEM43, TMOD3, TMPO, TNPO1, TOP1, TOR1AIP2, TP53BP1, TP53I3, TPI1, TPM1, TPM4, TPP2, TPR, TRAP1, TRAPPC5, TRIM25, TRIM47, TRIO, TRIP10, TRIR, TRMT10C, TSG101, TSN, TSPAN3, TTLL12, TUBA1B, TUBA1C, TUBB, TUBB2A, TUBB4B, TUBB6, TUBG1, TUBG2, TUFM, TWF2, TXN, TXNDC12, TXNDC5, TXNDC9, TXNRD1, TXNRD2, U2AF1, U2AF2, U2SURP, UAP1, UBA1, UBA2, UBA6, UBAP2L, UBE2K, UBE2N, UBE2V1, UBTF, UBXN1, UCHL1, UFL1, UGDH, UGGT1, UNC45A, UPF1, UQCRC2, USO1, USP15, USP25, USP39, USP5, UTP18, UTRN, VAMP7, VAPA, VAPB, VASP, VAT1, VCL, VCP, VDAC1, VDAC2, VIM, VIRMA, VPS26A, VPS29, VPS35, VPS4B, VWF, WARS1, WBP11, WDR12, WDR3, WDR43, WDR44, WDR6, WNK1, XPNPEP1, XPO1, XPO5, XPOT, XRCC5, XRCC6, XRN2, YARS1, YBX1, YBX3, YLPM1, YTHDC1, YTHDF2, YWHAB, YWHAE, YWHAG, YWHAH, YWHAQ, YWHAZ, ZC3H15, ZC3H4, ZC3HAV1, ZFP91, ZNF598, ZNF622, ZNF638, ZRANB2, ZYX

Column: ppat.1003584.s007.xls-052113_Table_S2_RNA_prot_target-Ensembl_Gene_ID
Caption: cloned 3′UTR of interest. Underlined miRNAs were predicted targets based on seed matches in **Table S2**  RNA and protein expression changes with seed matching data. The microarray and pSILAC data from Table S1 was integrated with output from TargetScan v5.0 (http://www.targetscan.org/vert_50/). The transcript sequence bases with predicted targets of KSHV miRNAs are shown with references to the multiple sequence alignment (MSA_start) and the human 3′UTR (UTR_start) sequences. The sequence files are available on the TargetScan website.(XLS)  Click here for additional data file
Genes (1194): ABCE1, ABCF1, ACAT1, ACO1, ACOT7, ACSL3, ACSL4, ACTBL2, ACTC1, ACTL6A, ACTN4, ACTR1A, ACTR2, ACTR3, ADAR, ADRM1, ADSS2, AGAP9, AGPS, AHCY, AHNAK, AHNAK2, AHSA1, AIFM1, AIMP1, AIMP2, AK2, AK3, AKAP12, AKAP8, AKAP8L, AKAP9, AKR1A1, AKR1B1, AKT1, ALCAM, ALDH18A1, ALDH1A1, ALDH2, ALDH9A1, ALDOA, ALDOC, ALYREF, ANKFY1, ANP32A, ANPEP, ANXA1, ANXA2, ANXA5, AP2A2, AP2B1, AP2S1, AP3B1, AP3D1, APC, APEX1, APMAP, APRT, AQR, ARF1, ARFIP1, ARHGAP1, ARHGAP17, ARHGAP18, ARHGAP29, ARHGDIB, ARL6IP1, ARL6IP5, ARPC1A, ARPC1B, ARPC2, ARPC3, ARPC4, ARPC4-TTLL3, ARPC5, ARPC5L, ARPP19, ASCC3, ASNS, ASPH, ATG16L1, ATG3, ATIC, ATL3, ATOX1, ATP1A1, ATP1B3, ATP5F1A, ATP5F1B, ATP5F1D, ATP5PB, ATP6V1A, ATP6V1B2, ATP6V1G1, ATP6V1G2, ATXN2L, BAG3, BANF1, BASP1, BBS1, BCAT1, BCCIP, BCLAF1, BIN1, BLMH, BLOC1S5, BLVRA, BLVRB, BMS1, BMX, BRIX1, BSG, BTF3, BTF3L4, BUB3, BUD31, BYSL, BZW2, C11orf58, C1QBP, C7orf25, CAB39, CACYBP, CAD, CALD1, CALR, CAND1, CAP1, CAPN2, CAPNS1, CAPRIN1, CAPZA1, CARHSP1, CASP3, CAV1, CAV2, CAVIN1, CAVIN2, CAVIN3, CBFB, CBR1, CBX3, CCAR1, CCAR2, CCDC124, CCDC137, CCDC142, CCT2, CCT3, CCT5, CCT6A, CCT7, CCT8, CD2AP, CD63, CD99, CDC37, CDC42BPB, CDC5L, CDV3, CEBPZ, CEP170, CFL1, CFL2, CHD4, CHERP, CHORDC1, CIRBP, CKAP4, CKAP5, CLASP1, CLIC1, CLIC4, CLINT1, CLPP, CLPX, CLTA, CLTC, CLUH, CNDP2, CNN3, CNOT1, CNOT12, CNOT7, CNRIP1, COA7, COG2, COLGALT1, COMMD1, COPA, COPB1, COPB2, COPG1, COPS2, COPS3, COPS4, COPS6, COPZ1, CORO1B, COTL1, COX17, COX4I1, CPPED1, CPSF1, CPSF6, CRIP2, CRTAP, CS, CSE1L, CSNK1G1, CSNK2A2, CSRP1, CSTB, CSTF3, CTNNA1, CTNNB1, CTNNBL1, CTNND1, CTSB, CTSD, CTTN, CWC27, CYB5A, CYB5B, CYB5R3, CYCS, CYRIB, DAB2, DAP3, DAZAP1, DBNL, DCPS, DCTPP1, DDAH1, DDAH2, DDB1, DDX1, DDX17, DDX18, DDX19B, DDX21, DDX23, DDX24, DDX39B, DDX5, DDX50, DDX6, DENR, DHX15, DHX29, DHX9, DIAPH1, DLD, DNAAF5, DNAJA1, DNAJA2, DNAJB1, DNAJB11, DNAJB4, DNAJC13, DNAJC3, DNAJC7, DNAJC8, DNAJC9, DNM2, DNMT1, DPYSL2, DRG1, DSTN, DTYMK, DYNC1H1, DYNC1I2, DYNC1LI1, DYNC1LI2, DYNLL1, EBNA1BP2, EBP, ECE1, ECHS1, ECI1, ECPAS, EDF1, EEA1, EEF1A1, EEF1B2, EEF1E1, EEF2, EFEMP1, EFHD2, EFTUD2, EHD2, EHD4, EIF1, EIF1AX, EIF2B1, EIF2B2, EIF2S1, EIF2S2, EIF2S3, EIF2S3B, EIF3A, EIF3B, EIF3C, EIF3CL, EIF3E, EIF3G, EIF3I, EIF3J, EIF3K, EIF3M, EIF4A1, EIF4A2, EIF4A3, EIF4E, EIF4G3, EIF4H, EIF5, EIF5A, EIF5B, EIF6, ELAC2, ELOB, ELOC, ENAH, ENO1, EPB41L2, EPB41L3, EPRS1, ERAP2, ERBIN, ERH, ERP29, ERP44, ESYT1, ETF1, ETFA, ETFB, EZR, FABP5, FAM114A2, FAM120A, FAM241A, FANCG, FARSB, FASN, FAU, FBL, FBLIM1, FDPS, FEN1, FH, FHOD1, FKBP2, FKBP3, FKBP4, FKBP5, FLNA, FLNC, FNTA, FRYL, FTH1, FTL, FTSJ3, FUBP3, FXR1, FXR2, G3BP1, G3BP2, GAPVD1, GART, GATD3, GBE1, GBF1, GCLM, GCN1, GDI1, GFM1, GFPT1, GIGYF2, GLO1, GLRX3, GLS, GLUD1, GLUD2, GNA11, GNB1, GOLGA3, GOLIM4, GOLPH3, GOLT1B, GOT1, GOT2, GPS1, GPX1, GRB2, GRHPR, GRPEL1, GSN, GSTO1, GSTP1, GTF2E1, GTPBP4, H1-0, H1-1, H1-10, H1-2, H1-5, H2AC11, H2AC13, H2AX, H2AZ2, H3C12, H3C4, H4C11, H4C3, H4C8, HACD3, HACL2, HADHA, HARS1, HDGF, HDGFL3, HDLBP, HEATR1, HEBP1, HECTD1, HINT1, HIP1R, HM13, HMGA2, HMGB1, HMGB2, HMGCS1, HMGN2, HMGN3, HMOX1, HNRNPA0, HNRNPA1, HNRNPA1L2, HNRNPA2B1, HNRNPA3, HNRNPC, HNRNPD, HNRNPDL, HNRNPF, HNRNPH1, HNRNPH2, HNRNPH3, HNRNPL, HNRNPLL, HNRNPM, HNRNPU, HNRNPUL1, HNRNPUL2, HP1BP3, HSD17B10, HSD17B12, HSP90AB1, HSP90B1, HSPA1A, HSPA1B, HSPA4, HSPA5, HSPA8, HSPA9, HSPB1, HSPB8, HSPD1, HSPG2, HSPH1, HTATIP2, HTATSF1, HUWE1, HYOU1, IARS1, IDE, IDH2, IDH3A, IDH3B, IFI16, IGF2BP1, IGF2BP2, IGF2BP3, ILF2, ILF3, ILK, INF2, INIP, IPO5, IPO7, IPO9, IQGAP1, ISG15, ITGA2, ITGA5, ITGB1, JAGN1, JPT1, KCTD12, KHDRBS1, KHSRP, KIF5B, KPNA2, KPNA3, KPNA4, KPNB1, KRT18, KRT7, KTN1, LAMP1, LAMTOR5, LAP3, LARP1, LARP4, LARS1, LASP1, LDHA, LDHB, LETM1, LGALS1, LIMA1, LIMS1, LMNA, LMNB1, LMNB2, LONP1, LRPAP1, LRPPRC, LRRC47, LRRC59, LRRFIP1, LTA4H, LUC7L2, LUC7L3, LUZP1, LYAR, MACF1, MACROH2A1, MAGED2, MAGOHB, MANF, MAP1A, MAP1B, MAP2K1, MAP4, MAP7D1, MAPK1, MAPRE1, MAPRE2, MARCKSL1, MARS1, MAT2A, MAT2B, MBNL1, MCAM, MCM2, MCM4, MCM6, MCM7, MDH1, MDH2, MEPCE, MESD, METAP2, METTL1, MIA3, MIF, MKI67, MLKL, MMP1, MPRIP, MRPL4, MRPL53, MRPS25, MRPS34, MRTO4, MSH6, MSN, MTA2, MTHFD1, MTHFD1L, MTPN, MTREX, MVP, MXRA7, MYBBP1A, MYEF2, MYG1, MYH10, MYH9, MYL12B, MYL6, MYO6, MYOF, NAA15, NAA50, NACA, NAMPT, NANS, NAP1L1, NAPA, NARS1, NASP, NAT10, NCBP1, NCOA5, NDRG1, NES, NIFK, NME1-NME2, NME2, NMT1, NNMT, NOC4L, NOL4L, NOLC1, NOMO1, NOMO3, NONO, NOP56, NOP58, NOSIP, NPEPPS, NPLOC4, NPM1, NPM3, NQO1, NRM, NSD1, NSFL1C, NSUN2, NUCB1, NUCB2, NUCKS1, NUCLEOLIN, NUDC, NUDCD1, NUDT21, NUP205, NUP50, NUP88, NUP93, OAT, OGDH, OXSR1, P3H1, P4HA1, P4HB, P4HTM, PACSIN2, PAFAH1B1, PAFAH1B2, PAK1IP1, PAK2, PALLD, PALMD, PAPSS1, PAPSS2, PARK7, PARP4, PARVA, PAWR, PCBP1, PCMT1, PCNA, PCNP, PCYT1A, PDAP1, PDCD11, PDHB, PDIA3, PDIA4, PDIA6, PDLIM1, PDLIM4, PDLIM5, PDS5A, PDXDC1, PEBP1, PEDS1, PEDS1-UBE2V1, PES1, PEX19, PFAS, PFDN2, PFDN4, PFDN6, PFKL, PFKP, PFN1, PGAM1, PGD, PGK1, PGLS, PGM2, PGM2L1, PGRMC1, PHB2, PHGDH, PIR, PITPNB, PITRM1, PKM, PLAA, PLEC, PLIN3, PLOD2, PLOD3, PLPBP, PML, PNN, PNPO, POLR1E, POLR2H, POLR3F, POP1, PORCN, PPA1, PPIA, PPIAL4G, PPIB, PPID, PPIH, PPIL1, PPM1F, PPM1G, PPP1R12A, PPP1R18, PPP2CB, PPP3CA, PPP4R2, PPP5C, PPP6C, PPP6R1, PPP6R3, PRDX2, PRDX3, PRDX4, PRDX6, PREP, PRKACA, PRKAR2A, PRMT5, PRPF19, PRPF31, PRPF4, PRPF40A, PRPF6, PRPF8, PRPS1, PRRC1, PRRC2C, PRXL2A, PSIP1, PSMA1, PSMA2, PSMA3, PSMA4, PSMA6, PSMA7, PSMB1, PSMB2, PSMB4, PSMB5, PSMB6, PSMB7, PSMC1, PSMC2, PSMC3, PSMC4, PSMC5, PSMC6, PSMD1, PSMD10, PSMD12, PSMD13, PSMD14, PSMD2, PSMD3, PSMD5, PSMD6, PSMD7, PSMD9, PSME3, PTGR1, PTMA, PTMS, PTPN1, PTPN12, PTPN23, PUF60, PVR, PWP1, PXDN, PYCR2, PYGB, PYM1, QKI, RAB10, RAB11B, RAB14, RAB1A, RAB2A, RAB32, RAB35, RAB5B, RAB5C, RAB7A, RAC2, RACK1, RAD23B, RAD50, RAE1, RAI14, RALA, RANBP1, RANBP2, RANBP3, RANGAP1, RAP1B, RARS1, RASIP1, RBBP4, RBM12, RBM14, RBM14-RBM4, RBM15, RBM17, RBM28, RBM3, RBM39, RBM4, RBMX, RBMXL1, RCC2, RCN1, RCN3, REEP5, REXO2, RGPD3, RGPD4, RGPD5, RGPD6, RGPD8, RHOA, RICTOR, RNF20, RNH1, RNMT, RO60, ROCK2, RPA1, RPL10A, RPL11, RPL13, RPL13A, RPL14, RPL17-C18orf32, RPL18, RPL18A, RPL19, RPL21, RPL22, RPL23, RPL23A, RPL24, RPL26, RPL26L1, RPL27, RPL27A, RPL28, RPL31, RPL32, RPL34, RPL36, RPL36A, RPL36AL, RPL38, RPL4, RPL5, RPL7A, RPL8, RPL9, RPLP0, RPLP1, RPN1, RPS10, RPS11, RPS13, RPS14, RPS15, RPS15A, RPS16, RPS17, RPS19, RPS2, RPS21, RPS24, RPS25, RPS26, RPS27, RPS27L, RPS28, RPS3, RPS3A, RPS4X, RPS5, RPS6, RPS8, RPS9, RPSA, RRP1, RRP12, RRS1, RSL1D1, RTCB, RTN3, RTN4, RTRAF, RUVBL1, RUVBL2, S100A10, S100A11, S100A13, S100A16, S100A6, SAE1, SAFB2, SAP18, SAR1A, SARNP, SART1, SBDS, SCAF4, SDCBP, SEC23A, SEC23B, SEC23IP, SEC24C, SEC24D, SEC31A, SEC61B, SEC62, SEPTIN11, SEPTIN7, SEPTIN9, SERBP1, SERINC1, SERPINB8, SERPINB9, SERPINE1, SERPINH1, SF1, SF3A1, SF3A3, SF3B1, SF3B3, SF3B5, SF3B6, SGTA, SH3BGRL, SH3GLB1, SHISA4, SKP1, SLC16A1, SLC1A5, SLC25A3, SLC25A6, SLC2A11, SLC30A7, SLC39A7, SLC3A2, SLIRP, SLK, SMARCA5, SMARCC1, SMARCC2, SMC3, SMC4, SMU1, SNCA, SND1, SNRNP200, SNRNP40, SNRNP70, SNRPA, SNRPB2, SNRPD1, SNRPD2, SNRPD3, SNRPF, SNRPG, SNW1, SNX1, SNX3, SOD1, SON, SPAG9, SPARC, SPART, SPCS2, SPECC1L, SPTAN1, SPTBN1, SQSTM1, SRI, SRP14, SRP19, SRP54, SRP72, SRP9, SRPRB, SRRM2, SRRT, SRSF1, SRSF10, SRSF11, SRSF2, SRSF3, SRSF4, SRSF5, SRSF6, SRSF7, SRSF9, SSB, SSBP1, SSRP1, ST13, STAM, STAM2, STAT3, STAU1, STMN1, STT3A, STT3B, SUB1, SUCLG1, SUMO1, SUMO2, SUPT16H, SUPT5H, SWAP70, SYNCRIP, SYNE1, SYNPO, TAGLN, TAGLN2, TALDO1, TAX1BP3, TBCA, TBCB, TBL1XR1, TBL3, TCEA1, TCEAL3, TCERG1, TCP1, TECR, TFRC, TGM2, THBS1, THOP1, THRAP3, TIMM13, TIMM44, TIPRL, TJP1, TJP2, TLN1, TMED10, TMED2, TMEM109, TMEM43, TMOD3, TMPO, TNPO1, TOP1, TOR1AIP2, TP53BP1, TP53I3, TPI1, TPM1, TPM4, TPP2, TPR, TRAP1, TRAPPC5, TRIM25, TRIM47, TRIO, TRIP10, TRIR, TRMT10C, TSG101, TSN, TSPAN3, TTLL12, TUBA1A, TUBA1B, TUBA1C, TUBB, TUBB2A, TUBB2B, TUBB4B, TUBB6, TUBG1, TUBG2, TUFM, TWF2, TXN, TXNDC12, TXNDC5, TXNDC9, TXNRD1, TXNRD2, U2AF1, U2AF2, U2SURP, UAP1, UBA1, UBA2, UBA6, UBAP2L, UBE2K, UBE2N, UBE2V1, UBTF, UBXN1, UCHL1, UFL1, UGDH, UGGT1, UNC45A, UPF1, UQCRC2, USO1, USP15, USP25, USP39, USP5, UTP18, UTRN, VAMP7, VAPA, VAPB, VASP, VAT1, VCL, VCP, VDAC1, VDAC2, VIM, VIRMA, VPS26A, VPS29, VPS35, VPS4B, VWF, WARS1, WBP11, WDR12, WDR3, WDR43, WDR44, WDR6, WNK1, XPNPEP1, XPO1, XPO5, XPOT, XRCC5, XRCC6, XRN2, YARS1, YBX1, YBX3, YLPM1, YTHDC1, YTHDF2, YWHAB, YWHAE, YWHAG, YWHAH, YWHAQ, YWHAZ, ZC3H15, ZC3H4, ZC3HAV1, ZFP91, ZNF598, ZNF622, ZNF638, ZRANB2, ZYX
